Paper: PMC11089357
Source: Rummagene, which extracts columns of genes from supplementary tables. Genes are given as human symbols even where the study used another organism, and not in the table's order.

Column: main.nxml-Table_1-Compound_Label
Genes (6): C2, C3, C4A, C5, C6, C7
